Source: Rummagene, which extracts columns of genes from supplementary tables. Genes are given as human symbols even where the study used another organism, and not in the table's order.

Genes (6): FUS, GRN, LRRK2, MAPT, PRNP, PSEN2
Column: Table_2.docx-3-gene
Caption: protein structure and function were predicted using SIFT (http://sift.jcvi.org/), Polyphen2 (http://genetics.bwh.harvard.edu/pph2/) and SNP&GO (https://snps-and-go.biocomp.unibo.it/snps-and-go/) (**Supplementary Table 2**)  Click here for additional data file

Genes (14): APOE, APP, C9orf72, FUS, GRN, MAPT, PRKN, PRNP, PSEN1, PSEN2, SNCA, SOD1, TARDBP, VCP
Column: Table_1.docx-0-Gene
Caption: (MAPT, GRN, TARDBP, FUS, SOD1, VCP), prion disease (PRNP), and PD (LRRK2, PRKN, SNCA) (**Supplementary Table 1**)  Click here for additional data file

Paper: PMC7735378
